Gene lists read by software from the paper's tables and supplementary files (Rummagene). Names were converted to human gene symbols, whatever the organism studied; row order is not kept.

Genes (11): AR CREB1 ESRRA GATA1 GATA4 HNF1A HNF4A MAZ RFX1 XBP1 YY1
Column: 1471-2105-8-S10-S2.nxml--Transcription_factor
Caption: The regression trees obtained in the **1**  Significant TFs selected in the 10-tissue experimentHNF1C/EBPC/EBPalphaARSp1E2FMAZTax/CREBGATA1ERRalphaCREBHNF4YY1Cdx2LXRGATA4RFX1XBP1N-Myc

Paper: PMC2230503
